Source: Rummagene, which extracts columns of genes from supplementary tables. Genes are given as human symbols even where the study used another organism, and not in the table's order.

Genes (51): TMPRSS5 ATP6V0A4 EPHA7 RIBC1 OXTR SPDYC SYCE2 TPTEP2-CSNK1E SLC37A4 SH3YL1 LOXL3 FGFR4 SHC3 ZBTB12 CNPY4 GNRH2 DRICH1 RIBC2 CIMAP1D GSDMD TKT LHPP IZUMO4 SOBP TMCO6 CGB5 ASS1 RMND1 HEATR4 MMAB ZRANB3 MYLK2 CCER2 FOXH1 GALR2 CFAP54 SFXN2 PROM2 CFAP57 ANTXR1 ATP8B4 PCDH9 CHST5 MRGPRF MTFR2 CCDC74A ANXA9 CYGB PAQR6 FOXP3 NREP
Column: jcav15p1826.nxml-Table_2-Gene_name

Paper: PMC10905394
